Paper: PMC11403127
Gene lists read by software from the paper's tables and supplementary files (Rummagene). Names were converted to human gene symbols, whatever the organism studied; row order is not kept.

Column: EVA-17-e70013-s002.xlsx-Meth_vs_fitness_all_tests-Unnamed_1; EVA-17-e70013-s001.csv--DMS_name
Genes (29): CDC26 CDH4 CDH8 CMTM8 COL27A1 DTNA EYS GALNT12 GRIA4 GRIK2 KCNQ3 LAMA2 LPP MAPK4 MYO10 NBEA NPAS3 NRG2 OTC PARD3B RALYL RBMS3 SEPHS1 SLC8A1 SNTG1 TAF4 TMEM273 TRIO ZNF2
